Paper: PMC12646427
Source: Rummagene, which extracts columns of genes from supplementary tables. Genes are given as human symbols even where the study used another organism, and not in the table's order.

Column: pcbi.1013682.s011.xlsx-DE_treg_splicing_unaware-gene
Genes (2209): AAK1, ABAT, ABCA7, ABCD2, ABCG1, ABHD3, ABHD5, ABI1, ABRACL, ACAP2, ACBD5, ACIN1, ACO2, ACOT9, ACP5, ACSL4, ACSL5, ACTA2, ACTB, ACTG1, ACTN1, ACTN4, ACTR1A, ACTR2, ACTR3, ADA, ADAM10, ADAM12, ADAM17, ADAM19, ADAM8, ADAR, ADARB1, ADCY7, ADD1, ADK, ADRM1, ADSS2, ADTRP, AFF3, AGPAT4, AGPS, AGTPBP1, AGTRAP, AHNAK, AHR, AHRR, AIG1, AIM2, AK5, AKAP11, AKAP13, AKIP1, AKIRIN2, AKNA, AKR1C3, ALCAM, ALDH3A2, ALDOA, ALOX5AP, AMD1, ANAPC5, ANK3, ANKH, ANKIB1, ANKRD13D, ANKRD36, ANKRD36C, ANKRD44, ANKRD55, ANKS1B, ANO6, ANP32A, ANP32E, ANTXR2, ANXA1, ANXA11, ANXA2, ANXA4, ANXA5, ANXA6, ANXA7, AP1S1, AP1S2, AP2M1, AP2S1, AP3B1, AP3M1, APBA2, APBA3, APBB1IP, APC, APOBEC3C, APOBEC3D, APOBEC3G, APOBEC3H, APOL6, APOLD1, APOO, APP, APRT, AQP3, ARF3, ARF5, ARF6, ARFGEF1, ARGLU1, ARHGAP10, ARHGAP15, ARHGAP17, ARHGAP19, ARHGAP25, ARHGAP26, ARHGAP30, ARHGAP31, ARHGAP35, ARHGAP45, ARHGAP9, ARHGDIA, ARHGDIB, ARHGEF1, ARHGEF12, ARHGEF6, ARID2, ARID5B, ARL15, ARL4C, ARL6IP1, ARL6IP5, ARMC2, ARMC9, ARMH1, ARNT, ARPC1A, ARPC1B, ARPC2, ARPC3, ARPC4, ARPC5, ARPC5L, ARRB2, ARRDC3, ARSA, ASCC3, ASF1A, ASXL1, ATAD2, ATE1, ATF6, ATF7IP2, ATG2B, ATG3, ATG5, ATL3, ATOSA, ATP10A, ATP10D, ATP11A, ATP11B, ATP13A3, ATP1A1, ATP1B1, ATP1B3, ATP2A3, ATP2B1, ATP2B4, ATP2C1, ATP5F1A, ATP5F1B, ATP5F1C, ATP5F1E, ATP5IF1, ATP5MC3, ATP5MF, ATP5MG, ATP5PB, ATP6V0D1, ATP6V0E2, ATP6V1A, ATP6V1C1, ATP6V1D, ATP6V1F, ATP8B2, ATR, ATRX, ATXN1, ATXN7L1, AURKAIP1, B2M, B4GALT1, B4GALT3, B4GALT5, BACC1, BACH2, BAIAP2L1, BAK1, BARD1, BATF, BAX, BAZ1A, BAZ2A, BAZ2B, BBLN, BCAP29, BCAS1, BCAS2, BCAS3, BCL11B, BCL2A1, BCL2L1, BDP1, BECN1, BEST1, BEX2, BFSP2, BICRAL, BIN1, BIN2, BIRC6, BLOC1S1, BLOC1S2, BLTP1, BLZF1, BMAL1, BMPR2, BNIP3L, BOLA3, BORCS5, BORCS6, BPTF, BRD2, BRK1, BROX, BRWD1, BRWD3, BSG, BTBD1, BTBD7, BTG1, BTG3, BTN2A2, BTN3A1, BTN3A2, BTN3A3, BUB3, BUD31, C11orf21, C11orf98, C12orf57, C12orf75, C19orf12, C1QBP, C1orf122, C1orf162, C21orf91, CALCOCO1, CALCOCO2, CALHM2, CALM1, CALM3, CAMK2D, CAMK2N1, CAMKMT, CAMSAP1, CAP1, CAPG, CAPN1, CAPN15, CAPN2, CAPNS1, CAPZA1, CAPZB, CARD11, CARD16, CARD19, CARD8, CARHSP1, CARS1, CASK, CASP1, CASP3, CASP4, CASP8, CAST, CAT, CCDC107, CCDC14, CCDC141, CCDC167, CCDC186, CCDC47, CCDC50, CCDC69, CCDC82, CCDC85C, CCDC88C, CCDC91, CCM2, CCND3, CCNDBP1, CCNG2, CCR10, CCR3, CCR4, CCR5, CCR6, CCR7, CCR8, CD164, CD2, CD226, CD247, CD27, CD28, CD2BP2, CD300A, CD3D, CD3E, CD3G, CD40LG, CD44, CD47, CD48, CD5, CD52, CD53, CD58, CD59, CD69, CD70, CD74, CD79B, CD82, CD84, CD99, CDC123, CDC25B, CDC42, CDC42SE1, CDC42SE2, CDC73, CDCA7, CDHR3, CDK13, CDKN1B, CDKN2A, CDKN2C, CDT1, CDV3, CEACAM21, CELF1, CELF2, CEMIP2, CENPE, CEP128, CEP164, CEP192, CEP350, CEP57, CEP78, CERS5, CERS6, CERT1, CFAP36, CFL1, CFLAR, CGAS, CHCHD10, CHCHD2, CHD1, CHD4, CHD7, CHFR, CHIC2, CHP1, CHST11, CHST12, CHST7, CIAO2A, CIAO2B, CIITA, CISD3, CITED4, CKAP2, CKAP4, CKLF, CLDND1, CLEC2B, CLIC1, CLINT1, CLIP1, CLPTM1, CLPX, CLSTN1, CLTA, CLTB, CLTC, CMC2, CMTM3, CMTM6, CMTM7, CMTM8, CNDP2, CNN2, CNTNAP1, CNTRL, COA3, COG6, COMMD4, COMMD6, COMMD7, COMT, COMTD1, COPE, COPS9, COQ10B, CORO1A, CORO1B, CORO2A, CORO7, COTL1, COX16, COX17, COX5A, COX5B, COX6A1, COX6B1, COX7B, CPNE2, CPOX, CPPED1, CPSF2, CPSF3, CREBBP, CRIP1, CRIP2, CRIPT, CRY1, CRYBG1, CSGALNACT1, CSGALNACT2, CSK, CSNK2B, CST7, CSTB, CTCF, CTLA4, CTNNA1, CTNNAL1, CTNNB1, CTR9, CTSA, CTSC, CTSD, CTSH, CTSS, CTSW, CTSZ, CUL3, CUL4A, CWC15, CXCR3, CXCR4, CXCR5, CXCR6, CYB561, CYB5R4, CYBA, CYBC1, CYFIP2, CYRIB, CYTH4, DAAM1, DAPP1, DBF4, DBI, DCAF11, DCAF7, DCAF8, DCP1B, DCP2, DCTN1, DCTN3, DDB2, DDHD1, DDX17, DDX19B, DDX5, DECR1, DEF6, DEK, DELE1, DENND1B, DENND1C, DENND2D, DENND5A, DERA, DGKH, DGKZ, DGLUCY, DHFR, DHRS3, DHX8, DIAPH1, DIP2A, DIP2B, DLG3, DMGDH, DNAAF9, DNAJB11, DNAJB6, DNAJC13, DNAJC15, DNAJC18, DNAJC3, DNAJC8, DNM2, DOCK11, DOCK2, DOCK8, DOK2, DPP3, DPP4, DPYD, DPYSL2, DR1, DRAP1, DSTN, DUSP10, DUSP16, DUSP4, DYNLL1, DYNLRB1, DYRK1B, DZIP3, E2F2, E2F3, ECH1, EDA, EED, EEF1A1, EEF1B2, EEF1D, EEF1G, EEPD1, EFCAB14, EFHD2, EFR3A, EGLN1, EHD1, EHD4, EHMT1, EIF2AK1, EIF2AK2, EIF3A, EIF3J, EIF3L, EIF4A1, EIF4E2, EIF4E3, EIF4EBP2, EIF4G3, ELF1, ELF4, ELK3, ELMO1, ELOVL1, ELOVL5, EMB, EMC3, EMC6, EMC7, EML2, EML4, EMP3, ENO1, ENSA, ENTPD1, EP300, EPB41, EPN1, EPS15, EPSTI1, ERBIN, ERC1, ERGIC3, ERP44, ESR2, ESYT1, ETFA, ETFB, ETS1, ETV6, EVI2B, EVL, EXOC4, EXOC6, EXOC6B, EZH2, EZR, F5, FAM107B, FAM110A, FAM120A, FAM177A1, FAM241A, FAM50A, FAM53B, FANK1, FAR2, FAS, FAU, FBH1, FBL, FBXL6, FBXO11, FBXO33, FBXO7, FBXW11, FBXW5, FBXW7, FCER1G, FCGRT, FCHSD2, FCMR, FCRL1, FDFT1, FDX1, FER, FERMT3, FEZ2, FGFR1OP2, FGL2, FHIP2A, FHL1, FIS1, FKBP5, FLI1, FLNA, FLOT1, FLOT2, FMNL1, FNBP1, FOCAD, FOS, FOXK1, FOXN3, FOXP1, FOXP3, FRG1, FRMD4B, FRY, FTH1, FTL, FTO, FUS, FUT7, FUT8, FXYD2, FXYD7, FYB1, FYCO1, G3BP2, GABARAP, GABARAPL2, GADD45A, GAK, GALK2, GALM, GALNT1, GALNT10, GALNT3, GAPDH, GATA3, GBF1, GBP1, GBP2, GBP4, GBP5, GCH1, GCSAM, GDAP1, GDAP2, GDI1, GDPD5, GET3, GIGYF2, GIMAP1, GIMAP4, GIMAP5, GIMAP7, GIMAP8, GK, GLB1, GLCCI1, GLG1, GLIPR1, GLIPR2, GLMP, GLRX, GLRX3, GLS, GLUD1, GMDS, GMFG, GMIP, GNA13, GNA15, GNAI2, GNAI3, GNAQ, GNB1, GNB2, GNG10, GNG2, GNG5, GOLGA1, GOLGA4, GOLGB1, GOLM2, GPA33, GPALPP1, GPHRA, GPR137B, GPR155, GPR55, GPR68, GPRIN3, GPS1, GPX4, GRAMD4, GRAP2, GREB1, GRK6, GSDMD, GSK3B, GSN, GSR, GSTK1, GTF3C5, GTF3C6, GUK1, GXYLT1, GYG1, GYPC, GZMA, H1-2, H2AC25, H2AJ, H2AZ1, H2AZ2, H2BC12, H2BC15, H3-3A, HACD1, HACD4, HADHB, HAGHL, HAPLN3, HAUS3, HBS1L, HCFC1, HCLS1, HCST, HDAC1, HDAC10, HDAC4, HDAC7, HDAC8, HDIP1, HEBP2, HECTD3, HECTD4, HELLS, HELZ, HERC1, HERC3, HERC4, HERC5, HERPUD1, HEXB, HIGD1A, HIGD2A, HINT1, HINT2, HIP1, HK1, HLA-A, HLA-B, HLA-C, HLA-DMA, HLA-DMB, HLA-DOA, HLA-DPA1, HLA-DPB1, HLA-DQA1, HLA-DQA2, HLA-DQB1, HLA-DQB2, HLA-DRA, HLA-DRB1, HLA-DRB5, HLA-E, HLA-F, HMG20B, HMGXB3, HMOX2, HNRNPA2B1, HNRNPDL, HNRNPK, HNRNPLL, HNRNPU, HOPX, HP1BP3, HPGD, HPRT1, HS3ST3B1, HSBP1L1, HSD17B10, HSP90AB1, HSP90B1, HSPA1A, HSPA4, HSPA8, HSPB1, HSPE1, HTATIP2, HYCC1, IAH1, IBTK, ICAM3, ICOS, ID2, IDH3G, IER3, IFI16, IFI27L2, IFI35, IFI6, IFITM1, IFITM2, IFNAR2, IFT25, IGBP1, IGF1R, IKBKE, IKZF1, IKZF2, IKZF3, IL10RA, IL10RB, IL12RB1, IL12RB2, IL18R1, IL2RA, IL2RB, IL2RG, IL32, IL6R, IL7, IL7R, ILK, ILRUN, IMMP2L, IMPDH2, INO80B, INPP1, INPP4B, INPP5D, INPP5K, INSIG1, INTS7, INTS8, INTS9, IP6K2, IQGAP1, IQGAP2, IQSEC1, IRF1, IRF2, IRF4, IRF5, IRF9, ISG15, ISG20, ISOC1, ISOC2, ISYNA1, ITCH, ITGA4, ITGAL, ITGB1, ITGB1BP1, ITGB2, ITGB7, ITK, ITPA, ITPK1, ITPR1, ITPR2, ITSN2, JAK1, JAK2, JAK3, JAKMIP1, JAKMIP2, JAML, JAZF1, JPT1, JUN, JUNB, KANSL1, KAT2B, KBTBD11, KCNAB2, KCNQ5, KCTD9, KDM4A, KDM5A, KDM5B, KDM7A, KDSR, KEAP1, KGD4, KIAA0232, KIAA0825, KIAA2013, KIDINS220, KIF20B, KIF21B, KIF3B, KIF5B, KIFAP3, KLF10, KLF13, KLHDC4, KLHL6, KLRB1, KMT2E, KPNA2, KPNA4, KRT18, KSR1, LAMP2, LAMTOR2, LAMTOR5, LAP3, LAPTM4B, LAPTM5, LAT, LAX1, LAYN, LBH, LBR, LCK, LCORL, LCP1, LCP2, LDB1, LDHA, LDHB, LDLR, LDLRAD4, LFNG, LGALS1, LGALS3, LGALS9, LIMA1, LIMD1, LIMD2, LIME1, LIMS1, LITAF, LMBRD1, LMCD1, LMNA, LMNB1, LNPEP, LPP, LPXN, LRBA, LRP10, LRRC37B, LRRC8A, LRRC8C, LRRFIP1, LRRFIP2, LSM10, LSM2, LSP1, LSR, LTB, LY6E, LY75, LY96, LYPLA1, LYST, MACF1, MACIR, MACROH2A1, MAD1L1, MAF, MAGEF1, MAL, MAN1A1, MAN1A2, MAN2A1, MAP1LC3A, MAP1LC3B, MAP2K2, MAP2K3, MAP2K7, MAP3K2, MAP3K5, MAP4, MAP4K1, MAP4K4, MAP4K5, MAPK1, MAPK1IP1L, MAPK3, MAPKAPK2, MAPRE2, MARCHF2, MARCKSL1, MARK2, MARK4, MAST4, MBD2, MBNL1, MBNL2, MBOAT1, MBP, MBTD1, MCCC2, MCF2L2, MCL1, MCM9, MDH2, MEAK7, MED13, MED13L, MEGF9, MEI1, MEMO1, MEOX1, METRN, METTL9, MFGE8, MFHAS1, MFSD6, MGAT1, MGAT4A, MGAT5, MGRN1, MGST2, MGST3, MIB1, MICAL1, MICAL2, MICU2, MID2, MIEN1, MIF, MIF4GD, MIIP, MINK1, MIS18BP1, MKI67, MKNK1, MKNK2, MKRN1, MLX, MMADHC, MOB1A, MOB3A, MON2, MORC3, MOSPD3, MPG, MPND, MPP7, MPRIP, MPST, MPV17, MR1, MRPL28, MRPL41, MRPL51, MRPL54, MRPS11, MRPS14, MSC, MSI2, MSN, MT-CO1, MT-CO2, MT-CO3, MT-CYB, MT-ND1, MT-ND2, MT-ND3, MT-ND4, MT-ND4L, MT-ND5, MT1E, MT1F, MT2A, MTF2, MTHFD2, MTMR1, MTMR14, MTMR6, MTPN, MTREX, MVP, MX1, MXD4, MYBL1, MYC, MYCBP2, MYD88, MYDGF, MYH9, MYL12B, MYL6, MYL6B, MYO18A, MYO1F, MYO1G, MYO5A, MYO9B, N4BP1, NAA10, NAA38, NAAA, NAB1, NABP1, NABP2, NACA, NADSYN1, NAGK, NAMPT, NAP1L4, NAPA, NBEAL2, NCALD, NCAPD2, NCAPH, NCBP3, NCF4, NCK1, NCK2, NCKAP1L, NCOA1, NCOA2, NCOA3, NCOR1, NCOR2, NDC80, NDRG1, NDUFA10, NDUFA11, NDUFA13, NDUFA2, NDUFA6, NDUFB10, NDUFB3, NDUFB4, NDUFB8, NDUFC2, NDUFS6, NDUFS7, NEDD4, NEDD4L, NEDD9, NEFL, NEK10, NEK6, NELL2, NETO2, NF1, NFAT5, NFATC2IP, NFE2L3, NFYC, NHERF1, NHSL2, NIBAN1, NICOL1, NIN, NINJ2, NIPBL, NLRC3, NLRC5, NLRP1, NME4, NNT, NOG, NOP10, NOP53, NPC1, NPEPPS, NPM1, NPTN, NR3C2, NRDC, NRIP1, NRROS, NSD2, NSF, NSG1, NTAN1, NUBP1, NUBP2, NUDT21, NUDT5, NUMB, NXT1, OAS1, OAS2, OASL, OAZ1, OCIAD2, OGA, OGDH, OGFRL1, OGT, OLFM2, OOEP, OPTN, OR4D1, ORAI3, OS9, OSBPL3, OSBPL8, OSTF1, OTUB1, OTUD5, OTULIN, OVCA2, OXNAD1, OXSR1, PABPC1, PACS1, PAFAH1B1, PAG1, PAICS, PAK2, PALM2AKAP2, PAM, PAPOLA, PAPSS1, PARK7, PARP1, PARP12, PARP14, PARP4, PARP8, PARP9, PARVG, PASK, PBRM1, PBXIP1, PCBP1, PCCA, PCK2, PCLAF, PCM1, PCMT1, PCNT, PCNX1, PCSK1N, PCSK7, PDCD10, PDE3B, PDE4A, PDE4B, PDE9A, PDHB, PDIA6, PDLIM2, PDP1, PDS5B, PDSS1, PDZD11, PDZD8, PEBP1, PECR, PEF1, PELI1, PFDN4, PFDN5, PFKL, PFN1, PGAM1, PGK1, PGM2L1, PHACTR2, PHACTR4, PHF11, PHF12, PHF21A, PHIP, PHKB, PHLDA1, PHLPP1, PHPT1, PHTF1, PHTF2, PHYKPL, PI16, PI4K2A, PI4K2B, PI4KA, PICALM, PIEZO1, PIGB, PIGS, PIH1D1, PIK3R3, PIK3R5, PIKFYVE, PIM2, PIN1, PIP4K2A, PITPNA, PITPNB, PITPNM1, PKIA, PKN1, PLAC8, PLCB2, PLCG1, PLD3, PLEC, PLEKHA2, PLEKHA7, PLEKHB1, PLEKHF1, PLEKHG1, PLEKHG2, PLEKHH3, PLEKHM1, PLSCR3, PMAIP1, PMCH, PMVK, PNRC1, POLD4, POLR2J, POLR2L, POMP, POU2F2, PPIA, PPIB, PPM1B, PPM1G, PPM1K, PPM1M, PPP1CA, PPP1CB, PPP1CC, PPP1R12A, PPP1R14B, PPP1R16B, PPP1R18, PPP1R7, PPP2CA, PPP2R2B, PPP2R5A, PPP2R5D, PPP2R5E, PPP3CA, PPP3CB, PPP4C, PPP4R1, PPP4R2, PPP6C, PPP6R2, PPT1, PQBP1, PRDM1, PRDX1, PRDX3, PRDX5, PRELID1, PREX1, PRF1, PRKAG1, PRKAR1A, PRKCA, PRKCH, PRKCQ, PRKCSH, PRKD2, PRNP, PRR5, PSAT1, PSMA2, PSMA4, PSMA5, PSMA6, PSMA7, PSMB1, PSMB10, PSMB2, PSMB3, PSMB4, PSMB6, PSMB7, PSMB8, PSMB9, PSMC1, PSMC3, PSMC4, PSMC5, PSMD1, PSMD11, PSMD13, PSMD14, PSMD4, PSMD7, PSMD8, PSMD9, PSME1, PSME2, PSME3IP1, PSME4, PSMG2, PSTPIP1, PTBP2, PTBP3, PTEN, PTER, PTGDR2, PTGER2, PTMA, PTP4A2, PTPN18, PTPN2, PTPN22, PTPRC, PTPRCAP, PTPRE, PTPRJ, PTRHD1, PTTG1, PXN, PYCARD, PYHIN1, QTMAN, R3HDM1, R3HDM4, RAB11A, RAB11B, RAB11FIP1, RAB11FIP5, RAB18, RAB1B, RAB27A, RAB2A, RAB33A, RAB37, RAB3GAP2, RAB4B, RAB5C, RAB8B, RABAC1, RABGAP1, RABGAP1L, RABIF, RABL6, RAC1, RAC2, RACK1, RAD21, RALBP1, RALGAPB, RALGDS, RALY, RANBP9, RAP1A, RAP1GAP2, RAP1GDS1, RAP2A, RAPGEF1, RARA, RASA1, RASA2, RASA3, RASGRF2, RASGRP1, RASGRP4, RASSF2, RB1, RB1CC1, RBBP8, RBFOX2, RBM33, RBM42, RBM5, RBMS3, RBX1, RCBTB1, RCSD1, RDX, REC8, RECQL, REEP3, REEP5, RELCH, RELL1, RENBP, RER1, RESF1, RETREG3, REV3L, REX1BD, RFFL, RFTN1, RFX5, RFX7, RGS1, RGS10, RGS19, RHBDD2, RHEB, RHOA, RHOF, RHOG, RICTOR, RIMKLB, RIN3, RIOK3, RIPOR2, RMND5A, RNASEH2B, RNASEK, RNF10, RNF111, RNF125, RNF130, RNF144A, RNF149, RNF166, RNF169, RNF181, RNF213, RNF38, RNF4, RNH1, RNPEPL1, ROCK1, ROMO1, RORA, RPL10, RPL10A, RPL11, RPL12, RPL13, RPL13A, RPL14, RPL15, RPL17, RPL18, RPL18A, RPL19, RPL21, RPL22, RPL23, RPL23A, RPL24, RPL26, RPL27, RPL27A, RPL28, RPL29, RPL3, RPL30, RPL31, RPL32, RPL34, RPL35, RPL35A, RPL36, RPL36A, RPL37, RPL37A, RPL38, RPL39, RPL39L, RPL4, RPL41, RPL5, RPL6, RPL7, RPL7A, RPL8, RPL9, RPLP0, RPLP1, RPLP2, RPS10, RPS10-NUDT3, RPS11, RPS12, RPS13, RPS14, RPS15, RPS15A, RPS16, RPS17, RPS18, RPS19, RPS2, RPS20, RPS21, RPS23, RPS24, RPS25, RPS26, RPS27, RPS27A, RPS27L, RPS28, RPS29, RPS3, RPS3A, RPS4X, RPS5, RPS6, RPS6KA1, RPS6KA5, RPS7, RPS8, RPS9, RPSA, RRM1, RRM2, RSL1D1, RSRP1, RSU1, RTP4, RUNX1, RUNX2, RUNX3, RUVBL1, RWDD4, S100A10, S100A11, S100A4, S100A6, S1PR4, SAE1, SAMD3, SAMD9, SAMD9L, SAMHD1, SAMM50, SAMSN1, SAMTOR, SANBR, SAP30, SAP30L, SAR1B, SARAF, SASH3, SAT1, SATB1, SBF1, SCAMP2, SCAND1, SCFD1, SCLT1, SCML1, SCML4, SCP2, SCYL2, SDF2, SDF2L1, SDHA, SEC11A, SEC11C, SEC14L1, SEC24D, SEC61B, SEC61G, SEL1L, SEL1L3, SELENOM, SELENOT, SELL, SELPLG, SEMA3G, SEMA4C, SEMA5A, SEPTIN11, SEPTIN6, SEPTIN9, SERBP1, SERF2, SERINC3, SERPINB6, SERPINB8, SESN2, SESN3, SESTD1, SETD7, SETX, SF3A1, SF3B1, SFPQ, SFSWAP, SFT2D1, SGMS1, SGPP1, SGTB, SH2D1A, SH3BGRL, SH3BGRL3, SH3BP1, SH3BP2, SH3GLB1, SH3KBP1, SHISA5, SHKBP1, SHMT2, SINHCAF, SIRT2, SIRT7, SIT1, SKA2, SKAP1, SKAP2, SLA, SLAIN2, SLAMF1, SLAMF6, SLC10A3, SLC12A6, SLC16A1, SLC16A10, SLC1A4, SLC1A5, SLC25A12, SLC25A24, SLC25A3, SLC25A46, SLC25A5, SLC29A2, SLC2A8, SLC30A6, SLC35D2, SLC38A2, SLC39A11, SLC39A7, SLC40A1, SLC4A7, SLC7A5, SLC9A9, SLF1, SLFN12L, SLFN5, SLTM, SMAD7, SMAP1, SMAP2, SMARCA2, SMARCD2, SMARCE1, SMC4, SMC6, SMCHD1, SMG1, SMPD1, SMS, SNAP29, SNAP47, SNED1, SNRK, SNRNP35, SNRPB, SNRPD2, SNTB1, SNTB2, SNX10, SNX2, SNX20, SNX24, SNX5, SOCS3, SORBS3, SOS2, SOX4, SP100, SP110, SP140, SPAG7, SPAG9, SPAST, SPATS2L, SPCS3, SPECC1L, SPEN, SPIDR, SPINK2, SPINT2, SPN, SPOCK2, SPPL2A, SPSB1, SPSB3, SPTAN1, SQOR, SRA1, SREBF2, SRGAP2, SRGAP2B, SRGAP2C, SRGN, SRP14, SRP19, SRPK2, SRSF4, SSH2, SSNA1, SSR3, ST13, ST6GAL1, ST7, ST8SIA4, ST8SIA6, STAC, STAM, STAT1, STAT2, STAU1, STAU2, STIM1, STIMATE, STING1, STK10, STK17B, STK24, STK38, STK4, STMN3, STMP1, STRN, STRN3, STX10, STX11, STX5, STX6, STX7, STX8, STXBP2, SUB1, SUCLG1, SUMO1, SUMO2, SUPT4H1, SUPT6H, SURF4, SUSD3, SUSD4, SUSD6, SVBP, SVIL, SWAP70, SYAP1, SYNCRIP, SYNE1, SYNE2, SYNJ1, SYNRG, SYT11, SYTL1, SYTL3, TACC1, TAF12, TAF1B, TAGLN2, TALDO1, TANK, TAOK3, TAP1, TAP2, TAPBP, TAX1BP1, TBC1D10C, TBC1D22A, TBC1D5, TBCA, TBCB, TBK1, TBL1XR1, TC2N, TCAF2, TCEA1, TCEA3, TCEAL4, TCF12, TCF25, TCF7, TCIRG1, TCP11L2, TDRD3, TENT5C, TERF2IP, TES, TESC, TESPA1, TET1, TET2, TFDP1, TFDP2, TFPT, TFRC, TGFB1, TGFBR2, TGIF1, TGOLN2, THAP7, THEMIS, THOC3, TIGAR, TIMCC, TIMM17A, TIMP1, TIPARP, TJP2, TKT, TLE2, TLE5, TLK1, TLN1, TLR5, TM7SF3, TM9SF2, TMBIM6, TMC6, TMCO1, TMED5, TMED9, TMEM120A, TMEM131, TMEM140, TMEM154, TMEM160, TMEM167A, TMEM179B, TMEM183A, TMEM205, TMEM50A, TMEM59, TMEM63A, TMEM71, TMEM9B, TMOD3, TMSB10, TMSB4X, TMT1A, TMUB1, TMX1, TMX4, TNFRSF13B, TNFRSF14, TNFRSF18, TNFRSF19, TNFRSF1B, TNFRSF9, TNFSF10, TNFSF14, TNIK, TNIP1, TOB1, TOB2, TOGARAM2, TOMM7, TOP1, TOP1MT, TOR3A, TOX, TOX2, TOX4, TP53INP1, TPD52, TPGS1, TPGS2, TPI1, TPK1, TPM3, TPM4, TPP1, TPP2, TPST2, TPT1, TPX2, TRAF3, TRAF3IP2, TRAF3IP3, TRAF5, TRAFD1, TRAK2, TRANK1, TRAPPC1, TRAPPC10, TRAPPC2L, TRAPPC3, TRAPPC5, TRAPPC8, TRAT1, TRERF1, TRIB1, TRIB2, TRIM14, TRIM16, TRIM22, TRIM26, TRIM33, TRIM38, TRIM5, TRIM59, TRIM69, TRIOBP, TRIP12, TRIP4, TRIR, TRPC4AP, TRPS1, TRPV2, TSC22D3, TSG101, TSHR, TSPAN14, TSPAN18, TSPAN32, TSPAN5, TSPO, TTC13, TTC17, TTC39C, TTC7A, TTL, TTN, TUBA1B, TUBA1C, TULP4, TUT7, TVP23C, TWF2, TXK, TXN, TXNDC11, TXNDC17, TYK2, TYMP, TYMS, UBA52, UBA6, UBALD1, UBASH3B, UBB, UBC, UBE2A, UBE2D2, UBE2D3, UBE2E3, UBE2F, UBE2H, UBE2K, UBE2L3, UBE2L6, UBE2N, UBE2Q2, UBE2S, UBL3, UBL5, UBL7, UBR1, UBR2, UBR4, UBR5, UBR7, UBXN1, UCHL3, UCP2, UFC1, UFD1, UGP2, UHRF2, UNC13D, UPP1, UQCR10, UQCR11, UQCRC1, UQCRC2, UQCRFS1, URM1, USF2, USF3, USO1, USP12, USP15, USP25, USP34, USP4, USP42, USP48, UTRN, UTS2, UXT, VAMP5, VAMP8, VANGL1, VASP, VAV3, VCF1, VCP, VDAC1, VEGFB, VIM, VMP1, VOPP1, VPS13B, VPS13C, VPS37B, VPS41, VPS4B, VPS54, VPS8, VRK2, VRK3, VSIR, VTI1A, WAS, WASF2, WASHC3, WASHC5, WBP1, WDR1, WDR26, WDR37, WDR45, WDR7, WEE1, WIPF1, WNK1, WSB1, WWP2, XAF1, XRN1, XRN2, XYLB, YAF2, YEATS2, YIPF3, YPEL2, YPEL3, YWHAB, YWHAE, YWHAH, YWHAQ, YWHAZ, YY1, YY1AP1, ZAP70, ZBP1, ZBTB10, ZBTB32, ZBTB38, ZC2HC1A, ZC3H12D, ZC3H18, ZC3HAV1, ZCRB1, ZDBF2, ZDHHC20, ZDHHC24, ZEB1, ZFAND2B, ZFAND3, ZFP36L1, ZFP36L2, ZFP91, ZFYVE28, ZMAT2, ZMAT3, ZNF106, ZNF148, ZNF207, ZNF292, ZNF318, ZNF335, ZNF346, ZNF655, ZNF706, ZNF714, ZNF75D, ZNF831, ZNHIT1, ZNRF1, ZNRF2, ZSCAN18, ZSWIM8, ZYX, ZZEF1

Column: pcbi.1013682.s011.xlsx-Effector_Treg_log2FC_1_5-spliced_gene_SANSARA
Genes (42): ADAM19, ADPRH, ATM, ATP1B1, CARD16, CCR7, CD38, CDCA7, CENPF, CLIC1, CST7, CTSC, CTSH, FNDC3B, FRY, GADD45A, GBP5, HLA-DPB1, HLA-DRB1, HPGD, ITGAL, ITGAM, KIF11, LEF1, LGALS1, LGALS3, METTL27, MYO1G, NCALD, PARP8, PI16, PLD1, PRF1, PTTG1, S100A6, SAMD3, SNED1, SYTL2, TBC1D4, TBXAS1, TMT1A, ZEB2

Column: pcbi.1013682.s011.xlsx-Effector_Treg_log2FC_1_5-gene_conventional
Genes (42): ABAT, AHRR, ANKS1B, APOBEC3H, ARHGEF12, CCR10, CCR3, CCR5, CDKN2A, CNTNAP1, CXCR6, GREB1, GSN, H2BC12, HLA-DMA, HLA-DOA, HLA-DQA2, HLA-DRB5, LAYN, MKI67, MYL6B, NEK10, PCLAF, PIK3R3, PLEKHH3, PMCH, RASGRP4, RRM2, SESN2, SLC1A4, SLC2A8, SOX4, STAC, TESC, TJP2, TNFRSF13B, TNFRSF19, TNFRSF9, TOGARAM2, TPX2, TYMS, XYLB

Column: pcbi.1013682.s011.xlsx-Effector_Treg_log2FC_1_5-gene_both_methods
Genes (12): CD70, CDT1, DUSP4, ENTPD1, GALNT3, HLA-DMB, HLA-DQA1, HLA-DRA, INPP1, TOX2, TRIB1, TSHR
